Paper: PMC12869230 (part 2 of 4)
Gene lists read by software from the paper's tables and supplementary files (Rummagene). Names were converted to human gene symbols, whatever the organism studied; row order is not kept.

Column: mmc2.xlsx-Down_regulated-Name
Genes (1331): STAMBPL1, TRPA1, ZDHHC17, PIWIL4, NET1, IL1R1, FAM110B, SIAH1, NPIPB11, LYG1, UBA6, SKOR1, DBF4, DMGDH, HMOX1, RPS6KB1, PRKCH, MSX1, EFCAB13, RGS2, DDHD1, LONRF3, REST, NAA16, PDE2A, FOS, MARCHF1, R3HCC1L, TATDN1, BHMT2, FOXP2, CHORDC1, TNPO1, ICE1, DOCK10, FRMD6, NPIPA9, ADAMTS3, UBE2W, ZNF92, SFMBT1, NFIL3, IARS1, ZNG1F, AHSA1, CAPN15, ABCE1, GTF3C4, PHLPP2, TMEM81, MED13L, CXCL8, GTPBP4, FBXW10, RPS10, KCNK5, SLC6A6, ZNF408, KCNK7, LIMS1, CTXND1, GPR75, N4BP2, KIF2A, TAF4B, CMKLR2, GORAB, ZRANB1, IL1RAP, HELB, DYRK3, NIPBL, IL3RA, LRRC75A, PRKD1, AMN, DCLK2, PTX3, AGO2, SMC5, PNMA3, DNAJA4, DCUN1D5, ZFP37, CCDC116, CDYL, AJAP1, TOP1, KCNV2, OTUD6B, CHRNA5, TLK1, ZC3H15, PPP4R2, ABHD5, NR1D2, PRPF38B, HS3ST3B1, PSMD14, MAFK, MGAM, PPTC7, MAP3K5, ERI1, C9orf72, AAK1, GRK3, ZFYVE16, CCNT2, UBE2F, BMP3, IRF2BP2, ZNF267, PPP4R3A, NCKAP1, PKDCC, MCTP1, GHITM, PRICKLE1, CCNL1, SPINDOC, TASOR2, HAPLN2, MYOCD, RBBP6, MPHOSPH10, DNAH14, RSBN1, TTC6, PHIP, SHOC2, TTBK2, PCNX1, ZCCHC9, TNPO3, DCAF4L1, LSMEM1, GNL2, NPIPB6, SAXO4, MAGOH, B4GALNT3, BAZ1A, KRR1, SLC22A15, SIRAL2, ARHGAP26, NKIRAS1, PLAGL1, RGS16, SLC30A1, SLAIN2, HMBOX1, DSE, PSME4, AHCTF1, METAP2, EIF3A, RABGGTB, PNPLA1, SEL1L3, STX16, ELL2, HCN1, ATP6V0D2, SUGT1, FAM241A, PSMC2, U2SURP, AKAP19, SERPINB4, NUP42, SOCS3, LYN, CYP2D7, NARS1, PIK3CA, SLC12A7, RCHY1, ELMO3, TMPRSS9, DGKH, RB1CC1, BCOR, CDV3, SAV1, ZNF354A, USP38, HSPD1, ZFAND5, CDKL1, HDX, MOCOS, LARGE1, RPL22L1, OPA1, PTPRQ, RAB11FIP2, DUSP2, C1orf162, TTC21B, CEACAM19, AOC3, KCNG1, CISH, IL6R, ZNF721, FUT1, GOLGA4, SRFBP1, SAMD8, TEX19, ESRP1, PIKFYVE, KSR1, EIF5, TSPYL2, KIF5B, KLHL25, RNF6, BMS1, RO60, CCT5, LONRF2, NPIPB5, RANBP17, MGAM2, KCNK1, ZNF146, E2F6, MSC, PMAIP1, PALS2, SLC1A5, CAVIN4, CBLL1, TLR4, VCPIP1, CAMSAP2, CHD1, SLC25A25, AFF3, RRP15, PAXBP1, HSPA13, LTO1, LTV1, RUNX1, RNF152, SMIM13, ZNF451, PPARG, USP31, FIGN, CUL5, RADX, MSANTD1, AFG2B, FBXO28, IGF2BP3, ERCC6L2, RLIM, ATF3, RBM25, EIF5A2, GPBP1, CWC22, SACS, GUCA1B, SOCS2, ASB1, TSC22D2, RAB3IL1, UBE3C, PELI1, FNIP2, TWNK, TRMT10A, FEM1C, AZIN1, HSP90AB1, TBX2, POLR2B, OTUD3, ARHGAP28, RBMS1, B4GALNT1, TRPM7, ADGRL2, TRIB3, ARL17B, GPR135, SHLD3, TACR2, ACBD3, NT5C3A, RAPGEF2, PNO1, PDZK1, KIF21A, SIX4, DDX21, CPEB1, NAALAD2, ADAMTS5, MPP7, FEM1B, SNAPC1, SLC4A5, FGF13, DUSP6, GAREM2, ERRFI1, ASF1A, STOM, EIF2S1, TBX3, DPH3, TMEM269, SNRPA1, KCNG2, ZNF473, ZNF35, ZNF202, DLC1, ZCCHC2, MTHFD2L, AGAP4, GPRASP1, ZFP92, PDZD8, ABCG2, DUSP4, SLC7A11, WDR26, EPC1, UPF3B, PKD1, EXOC8, OPRK1, NPC1L1, MAK16, OSBPL6, PPP2R2C, AOC2, ERFE, UTP23, NMD3, PHAX, PRELID3A, MAP3K15, ZNF804A, ZNF674, HERC5, DUSP1, C17orf67, ADSL, HSPBAP1, VCPKMT, TUT7, FASTKD2, MOB1B, SNAP23, UPF2, MORC3, KPNA5, SLC25A36, RNF217, MARK1, UBAP1L, SPRED1, BEND7, SORBS1, DNAJC2, SURF6, PSD2, ZNF746, RANBP2, NAV3, UHRF2, MAP3K21, C1orf52, VTA1, PITHD1, MKRN3, PDP1, NSUN6, CPEB4, DGKI, ABHD3, SPON1, HSPE1, XIAP, RGPD8, SCAF4, BLOC1S2, GPRC5D, SCT, CHD7, ANKRD50, RESF1, SCYL2, CDC25A, CAPN7, RRN3, MTMR9, STX1A, TAPT1, CBARP, ZNF484, MAFF, GADD45A, CHRNA10, IL6ST, SOCS4, CHRNA3, GPHRB, SYDE2, MTRR, ZNF433, ZBTB2, MICB, ITGB3, GAREM1, AK6, KMT2B, TNXB, CASP3, CACNA2D1, HIPK2, MBNL1, CYB5R4, NEK10, EXOC5, TRAPPC14, RAB18, IDH3A, ZBTB49, HKDC1, MIPOL1, ZNF654, UTP15, TSHZ1, COL24A1, HIVEP3, RBM14-RBM4, LRP6, CCL26, COL27A1, SACK1G, ATG5, COPS2, GAN, EEF1E1, LHFPL2, ZC3H8, MKNK2, SOCS7, MYSM1, PSMA1, OR2T8, ARRDC4, ASNSD1, ZNF276, DYRK1A, CETP, CST7, PRPF40A, ZBTB43, ADNP2, PAPPA2, DACT1, EPS8, LARP4, PTGES3, NHLH1, OBI1, CHSY3, LURAP1L, TREH, CTPS1, TAF1D, CCDC18, ZC3H12A, PROZ, GCNT1, CCT2, LARP1B, LAT2, BIRC6, LIFR, LHFPL5, DKC1, PVR, XDH, GNL3, KLF4, ADCY5, LIN54, VPS54, TAF4, KCNN1, LYAR, RBM26, FBXW10B, PIGR, USP15, IGDCC4, DNTTIP2, NOCT, ADAT2, NEMF, GABARAPL1, NECTIN3, MYOM3, MSTN, SMIM38, TANC2, STK17B, RTL9, OSTM1, SCUBE2, PCDH9, SLC22A3, NR4A3, RELT, NRBF2, GABRA5, CPEB3, MAP4K3, NPIPA1, TMEM33, EGR2, CLIP1, FXR1, PRMT3, RYBP, TRIM54, RBM27, UBQLN1, BCLAF1, ZCCHC8, GTPBP10, ZNF639, HIVEP1, ZC3H12C, HNF4G, STK38L, SLC16A14, FLNC, TRIM16, BRPF1, HIPK3, CSNK2A3, SCML1, SLC4A7, CRYBG1, TCP1, QRICH2, RLF, LATS2, KLHL42, NOLC1, ADAMTS6, HNRNPDL, SLFN5, MED10, BICD1, AGMAT, DHX34, PLGLB2, APOL1, PCF11, RBAK, POC5, SLC40A1, PROSER2, SELENOI, TPRG1, THAP12, RGPD3, MED13, POPDC3, ARHGAP5, TCERG1, DENND5B, RASSF9, ZNF578, SRPK1, LRIF1, NPAS3, MARVELD2, DDX31, BHMT, ZNF195, FABP5, LRP12, RBM33, CRY1, QRFP, MAP2K4, TYW5, NMRK2, SLC38A1, DCAF10, TAB2, ELAVL2, EDNRA, ARL14EP, STRN3, FGF22, HUS1B, SSUH2, FAM194C, API5, FOXO3B, CAB39L, TMEM236, BNIP2, MFHAS1, MAP4K5, ASNS, ANKRD12, LRRC58, CEBPZ, GREB1, STK3, ZFR, CRTC3, SMN1, ADCY7, HSPA8, TENT4B, NSRP1, SETD2, WSB1, TBC1D8, ZNF644, GLA, PAQR3, FGF2, GCNT3, MATR3, CILP2, CACYBP, TMF1, NAA25, DONSON, SPX, PIK3C3, NPIPB12, REV1, RUBCNL, UTP25, IKZF5, MYO1B, PCDH1, REXO1, ROCK2, NFKBIZ, MAP3K10, ETV5, OSGIN1, NEDD4, RIOK2, PRPF39, MTHFD2, SPTBN2, NDUFV2, PCGF6, E2F3, GADD45G, CCDC112, TNC, MOB4, DGKE, NOC3L, SLC35F6, FYRD1, BACH1, VDR, CLK4, DSEL, AGTPBP1, COG3, ERC2, KCTD15, DYNLT2, SKIL, TRAPPC8, ZNF460, TRPC4, PDE8B, AMMECR1L, TUBE1, TRMT10C, ATP11B, CCNJ, TCAP, DUSP5, CSRNP1, UBB, PLCXD2, GOLGA6L10, TMEM161B, SLU7, FEM1A, PTBP2, FGD6, GFPT1, PNPLA8, SOWAHC, DCP1A, CHUK, IBTK, USP45, PPM1B, SNTB1, GCLM, BRAP, MAP1LC3B, CA3, PAG1, EVPL, GLRX2, SELPLG, E2F7, DCUN1D1, HSPA6, NBPF12, ITGA4, UBL3, TAX1BP1, VEGFA, NUP98, UAP1, SRSF7, SLC26A11, CEP350, ACAP2, NUP155, NUFIP1, DPM1, IFRD1, ERN1, OLFM2, SS18L1, TNFRSF10B, RAB21, BAG2, USPL1, PDE4D, ICOSLG, FAM135A, PPP1R15A, ADCY1, GNRH1, KLHL29, NAMPT, DIP2B, PLAAT1, RABEP1, GOPC, ZNF254, OSGIN2, SUPV3L1, FERMT3, DNAJC25, RC3H2, FASTKD5, UBASH3B, BRIX1, FREY1, HSPA4L, LONRF1, PLAA, LIME1, SPHK1, CELF1, GPATCH2, XIRP1, PSMD12, RASSF6, CEP83, ZNF483, B3GNT7, CYLD, ETF1, BAG3, CACNA1G, CCDC88C, FERMT2, SHOC1, TCEA1, NFKBIB, COP1, THAP2, SMIM15, NDUFAF4, ADAMTS1, ATP2A1, MACIR, LRPPRC, SPRY4, ZMYM5, EMG1, KDM5A, FBXO38, HSPH1, HRH1, RNF138, ZBTB10, ATAD3B, LGALS9, TRIM33, ANKRD29, FAM186B, YIPF4, CCDC181, CYP1A1, THUMPD2, ZBTB34, EIF1AX, MCOLN2, ARGLU1, SGPP1, AP5Z1, GCNT4, MIA2, ARIH1, SERPINC1, ATP6V1C1, RGS17, ZCCHC10, ZBTB35, SERPINE1, MYH3, BEND3, CDH8, PRAG1, GDAP2, NSMAF, PRKCE, UBC, EFNB2, PALM2AKAP2, JMJD1C, P2RY1, TGS1, GKAP1, MAFG, THBD, PGM3, RNFT1, G2E3, FUBP1, GALNT9, TAF1A, NSUN7, ABCC2, UBE2K, LTBP1, DCBLD1, CTDP1, PPP2CA, XYLT1, DNAJB4, ERBIN, TAF7L, USP9Y, ZNF697, AP4E1, TBC1D3L, LARP4B, RIOK3, CUL3, ZDHHC21, ESF1, CCT6A, ABCA1, ANKRD1, POU2F2, PRELID3B, KDM7A, FRMD3, CCNT1, IL20RB, C20orf202, FAM91A1, IDI2, YRDC, ZNF350, WDR36, UTP3, HSPA9, SRXN1, KMT5A, ASIC3, NR4A1, PPP1R12A, CDK8, GPAT3, YTHDC1, BDP1, RBM12, CREG2, BRD4, SUZ12, ABCC9, UBE3A, DHX29, ZNF442, URB2, FOXC1, HSPA1A, ME2, GZF1, PINX1, SMG1, DCDC2C, MIS18A, NAA15, DRD4, NRCAM, CCDC117, SMCHD1, SCLY, RNF112, ISG20, CXCL3, IPO7, GDF15, HAPSTR1, TRAF5, MARS1, HSPA4, WAPL, ZNF469, NOL11, OTULIN, ZSWIM6, SESN2, BRD1, DHX36, ALKBH8, AP1AR, ARID4B, COL1A1, NIBAN1, CRK, NAE1, FKBP4, LUZP2, GALNTL6, PREX1, DNAJB14, CASP4, NUP153, AFG2A, POLK, ABTB2, PLK3, HECTD2, AGAP6, IFITM10, USP36, CDHR5, JMJD6, UBA2, SERHL2, SPOPL, CLK1, CTH, UST, PWWP2B, KBTBD8, NPIPB13, SMOX, RCAN1, MINAR1, ANKLE1, CDK17, RIPOR3, ATF6, DDX3X, NUP58, QRICH1, NEK7, DNAJC6, SENP5, PSMD1, SIK1, SMAD7, PYROXD1, SRR, MYLIP, TOPORS, SALL1, TRMT6, GTF3C3, MMP16, GTPBP2, RAPGEF4, NIPA2, DNLZ, GOLT1B, NGDN, HBEGF, DCAF13, AGPAT5, ZNF280D, SEC24B, PAPOLA, PACC1, TRAF3, EIF4A1, AKAP17A, MAPKAPK5, USP16, PHEX, FNBP4, PRDM4, RORA, HIVEP2, JMY, CDC37L1, BTAF1, TMC7, PGGT1B, ZFAND2A, NIFK, FSBP, KCMF1, ASB5, CEP20, SLC36A4, MDGA2, RASGEF1B, KLHL18, B3GNT5, WRN, RMND1, KLHDC7B, HTR2B, WHAMM, ARID5A, PIWIL2, RNASEK, AHI1, LAX1, FRS2, DRC2, SAT1, FBXW7, MXD1, TENT5A, MALT1, MIMS1, MYOZ2, ALPK3, SERPINE2, IL7R, USP12, CNST, MAMDC4, CEP85L, PANK2, PABPC1L, USP7, ACTN2, ITSN2, GREM1, PANX2, APCDD1L, BBS7, FBXO30, PITPNB, SDAD1, PPAT, SAMTOR, SNAI1, GABRE, CCPG1, NLGN3, UFM1, YY2, SIPA1L2, FNIP1, HSPA1B, PDGFA, SYT14, KLHL15, GAPVD1, PPP2R2A, TMEM38B, GFI1, SRGAP1, SMCO2, CSTF3, GARS1, PLEK2, ERCC6L, DNHD1, SYCP2L, SAMD4A, OR52N4, ZNF37A, BATF3, CCDC148, DCPH1, GPHRA, EPHA5, MIER3, PELI2, ST6GALNAC3, ZUP1, GCLC, PDE10A, PKIB, STXBP5, PRH1, PDE8A, C21orf91, FAM13B, WAC, NAA50, DNAJB1, ZNF281, PCDHAC2, ARID3B, IL11, RPS6KC1, ZNF518B, TBC1D30, NEIL2, OTUD1, SMURF2, CKM, PPP2R3C, ZBTB21, NSUN2, NPIPB4, LIN7A, SPIRE1, FGFR1OP2, LRRC4, KCNJ14, ZNF148, RIF1, TDG, MBNL2, MSANTD2, USP24, GOLGA6L9, MAPK13, RICTOR, NAA30, GXYLT1, GNG5, ZNF10, C9, RAD54L2, TBK1, TP53BP2, NOP58, PUS7, YES1, ZNF778, USP47, SMPDL3A, MARCHF3, EPG5, ZNF431, SLC16A6, BIRC2, PSMC6, PDZRN3, NUDT4B, SOCS6, DDIT3, LDHB, SPTY2D1, RGPD6, BCCIP, RPL36A, CSGALNACT2, EAF1, SGK2, PTHLH, ZNF121, NRIP1, KPNA4, ZNF280C, NAPB, ZZZ3, ANGPT4, ANXA10, SERPINH1, FSD1L, SPMIP1, CTU1, HYCC1, XPO1, SDE2, MTREX, POLR1F, RAPH1, ZDHHC11, ZFAND1, RCC1, CHAC2, ANAPC10, DUSP9, ZEB1, ATAD5, TRAPPC10, RAB5A, PLCB1, PTPRD, TMED5, ING3, TXNDC12, SLC9C1, TBC1D15, XPO4, TYW3, TAS2R5, RLIG1, SLC39A10, VTI1A, SPEN, INHBA, SBNO2, PTAFR, AEN, ANKRD30B, MSANTD4, CENPL, PILRB, ISYNA1, ARAP2, EIF4A2, RBM44, DOK6, ZNF292, L3MBTL4, TMEM267, FLACC1, MFAP3L, GRIK1, TMX3, CCT8, SSTR1, WDR43, NKRF, KCNQ3, PPRC1, ZNF30, SRSF12, SENP6, BLOC1S6, CLGN, NEDD9, ZNF770, SLC6A13, PRR18, LTA, USP53, RASGRP3, KDM6A, GFM2, INTS6, RBM39, HECA, IRS1, DNAJA1, SPRED3, MKLN1, ALOXE3, TRAPPC13, ADPRM, SFSWAP, NGF, CEBPG, MAP1LC3B2, GABRR2, MIOS, AFF4, LILRA6, HOMER1, GRPEL2, SERPINB8, GCM1, PTPDC1, NUDCD1, ZNF532, EPC2, TLK2, TENT4A, YJEFN3, SLC6A15, ATP2B1, ADAMTS14, CCDC59, DNAJB6, ADAM8, NDUFB8, HEY1, MAP7, STIP1, KIZ, BMPR1B, PPID, SLIT2, RND3, GABPB1, IREB2, EYA4, SRP19, AMIGO2, ERO1B, GRHL1, HSP90AA1, GAB3, PDZD2, FAM133B, CD200R1, FBXW11, DICER1, CEBPD, CERS6

Column: mmc3.xlsx-Up_regulated-Gene_ID
Genes (1776): AKR7A2, OSCAR, MTMR11, PIERCE1, ALKBH4, NUDT18, TONSL, ALDH18A1, TADA3, ORC1, MCM10, CALD1, NR6A1, IGFBP6, IQGAP3, TRIP13, LHPP, MMRN2, DPY19L2, EME1, SGK1, RHOJ, CENPM, CBX2, DAGLB, CENPO, PDZD4, GLTP, GIT2, MYBL2, SPAG4, LSM3, ZNF93, RPUSD3, PNP, RDM1, PIGU, SYNGR3, ZNF341, FJX1, SPTAN1, HID1, TEAD2, RNASEH2C, ARID3A, HELZ2, LASP1, PAQR4, KNOP1, HPCAL1, FANCE, TTPA, PALM, PHLPP1, SCHIP1, LRRC73, AK4, TBCK, EFEMP2, AP1M2, RPA1, SACK1D, CSRP1, FRMPD1, PRKCZ, RAPH1, SCARA3, SOX15, FBF1, MEX3D, RNF122, TNFSF12, TIPE1, SLC16A2, PRR36, SLC39A4, C2orf72, TNFAIP3, PGAP2, NCKIPSD, CYP24A1, RASSF5, TRPC4, TK1, SCAPER, NDE1, APOM, PGM1, PCLAF, DBR1, PRDX2, KLHL35, SLC2A4RG, ACTR1B, LAMA2, FAM234B, PTCH1, ZNF367, CITED2, RAB8A, ERBB3, STOX1, HCFC1R1, AMOT, KRTAP2-3, NASP, FGF1, THBS1, LRRC3, CAV2, SLC8A1, AASS, STK25, KREMEN2, TEKTIP1, PARPBP, SH2B2, NPR3, KRT31, PDIA6, PBK, PRIM1, ZGRF1, MYO15B, HILPDA, TCEA3, RAB32, WDR90, YPEL1, KCTD4, KCTD11, DYNC2I2, CACNB2, EPHA3, PLAT, SMIM10L2B, SLC35F3, ALDH7A1, LIPE, PAQR8, KLF6, ZP1, ZNF43, SORCS3, ACADVL, PDIA4, SEMA6C, PPP1R3G, TIMELESS, PPP1R14B, BCL7C, FGFR1, GBX2, FAM111B, MED15, RASSF2, ZWINT, PDZD11, ORMDL2, EXT1, ALG10, MORN2, KNTC1, MDC1, POLE2, SH2D5, SLC11A1, KCNK6, TSPAN33, CLTB, PLCXD1, USP37, UPK3B, MMS22L, CEP250, ITFG2, AK7, CSTB, ROPN1L, ABL1, ZDHHC18, TENT5C, TCP11L1, CADM1, TESMIN, TIGD7, ZNF530, SPC25, CENPA, WDR54, B4GALT1, GPSM3, UBE2T, NRARP, TMEM52, DSN1, SLC2A13, INO80C, BUD13, HSD17B7, ELOVL2, KIF24, DCLK1, MAPK3, MLLT3, PRDM8, SNAI3, NEURL1B, LGR6, IKBIP, MPRIP, PRPF38A, ERAL1, ELOVL1, CSRP2, NPHP4, DHRS13, POLE, ACTB, C1QL1, CHAF1B, ZNF70, WDR62, C2CD4C, HPCA, NOSIP, ALDH1L1, CERS5, METTL26, CFAP96, FAM78A, PPP2R5D, TMEFF2, GALNT18, MAP2, EPHA5, NCAPG2, PPP1R16A, TLE6, RAB43, RHNO1, HASPIN, CFAP410, DPF1, FGFR3, SHISA5, ADAMTS5, GSTP1, PTPN3, LDOC1, KCND3, SEC24D, SYTL2, RECQL4, FRY, FLT4, GAS6, C6orf132, KCNB1, PPP2R5B, ZNF404, TMEM121, MEGF11, FBXO16, REXO5, CENPK, RAP1GAP2, SPACA9, DAW1, BHLHA15, NT5C1B, SLX9, CDC20, TIAM1, RND2, CENPW, CDC6, CHTF18, MAMLD1, SPEF1, UCP2, GPRC5A, TMEM130, PHPT1, ITGA6, CRNN, MYPN, DUSP5, SLC25A1, SYDE1, MID1, TGFB2, MDGA1, SLC2A10, PREB, TMEM97, ALS2CL, FAT3, ZFP28, ALPK2, SLC22A13, CTXN1, RPP25L, SOX9, C21orf58, ARF5, SLC20A2, ATP5IF1, ANKRD13A, ANOS1, CHST15, DTYMK, OSCP1, NXNL2, UBE3D, ADORA2B, PRAG1, CAMK2N2, OCEL1, SLC25A23, NR4A3, TPI1, SERPINA9, ADARB1, RRAD, TNNC1, FZR1, CUTA, MSRB1, KPRP, CSKMT, SQLE, ADGRG6, E2F2, FHOD1, PPM1J, TFR2, COL4A2, IDH2, PRIM2, NIPSNAP1, ACTN4, SESN3, MEIS3, RCN3, NEFH, RYR2, RAD51AP1, PIAS3, MUC1, AMPD3, RNF144B, TUBA1B, NUP85, RNF208, EMD, SKP2, NCAPD2, MAMDC2, COL11A1, TGM2, USP43, SLC35A4, CDKN3, SEC13, CAMK2D, KIF15, RECK, PKP2, FOXM1, RPH3AL, CDK2, PTTG1, LRR1, FAM184B, CEP89, CENPN, SCN4B, PKM, TWIST1, TMSB15A, TP73, ECT2, LSM6, TSPAN2, NDC80, LYL1, HMG20B, SDK1, THOC3, THEMIS2, TCF7L1, C1orf21, REC8, ZNF732, CENPQ, KIF20A, ACLY, CENPI, LTF, CNTN1, PABPC4, PENK, AMPH, PCOLCE, RFC5, MAPK8IP2, GABRA5, LBH, MMAB, FIRRM, LDHD, SLF1, TMEM160, MICALL1, FANCM, CERS1, FAM110A, CAPNS1, ZNF429, VIM, FRAS1, ANKS1B, HSF2BP, EFNA3, PFKP, COPG1, GINS2, FSTL1, ZNF385A, MED16, IGFBP3, TEDC2, C17orf78, CHEK1, S100A11, ANKRD33B, FIBCD1, RRAS, NEK2, RAD51B, MAD2L2, LMCD1, CCNG2, C1orf116, SKIDA1, TBCD, RAVER1, CIP2A, NRG1, CKS1B, TMEM214, NMRAL1, CES2, DHCR7, COL8A1, KIAA1217, MLYCD, PAX6, MYL6B, ZFP90, FAM43B, SPRY1, GLDC, RMI2, TBC1D9B, MYH9, PDGFB, AACS, TBC1D12, ORC6, VWF, LANCL3, TAF5, PRELID1, MOSPD3, TOP2A, BCAT2, SERPINE1, CFAP58, GFRA1, ERG28, BCL2L12, RBMS2, SEPTIN3, MPI, CEMIP2, ESYT1, MMP24OS, ANXA2, OSBPL10, PFKL, KIAA1958, ARMCX6, SRGAP2, PDE4A, OGDHL, MCF2L, RAB15, F8A1, ANXA3, BMP4, RAB11B, MCM8, IFT22, SPINT2, EXO1, CFAP20DC, DNAJC28, COL4A1, NR2C2AP, FKBP11, SRSF9, HSD17B8, APBA1, MRPL28, ARMC7, DEPDC7, NHSL3, CKAP2, UNG, GAL3ST4, SF3B3, POFUT4, TMEM106C, CPAP, CDCA5, SPC24, CTIF, TGFB1I1, AFAP1L1, PCYT2, IQCC, C8orf58, GCAT, NUAK2, CCNE2, CPOX, TRNP1, S100A10, WDHD1, POGLUT3, TUBA1C, FGF5, RNF144A, NPPB, CDT1, GPRC5B, PIM2, RDH5, PTTG1IP, CREB3, PDK3, MCM3, FBXO43, ZNF784, ELF3, NCAPH, KIT, CD70, TLE3, SEMA4F, KRT14, IKZF4, AMOTL2, KRT33B, INO80E, TMUB1, NAA80, SEMA7A, CSPG5, CEP85, SHCBP1, RFX2, DYRK1B, VGLL2, CKB, SULF1, ANKRD34C, NAALADL2, GJC2, RAB38, MAGED1, NLGN2, NIM1K, VSIG1, VANGL2, RIBC1, MKI67, PLIN1, PLK1, HMGCS1, C1orf115, PLXNA3, NID1, HLA-DMA, CHAF1A, AURKB, PEG10, TIGD3, MPG, PDLIM1, NFKBID, BRIP1, BNIP3, APOLD1, PFKFB4, FSCN1, DNALI1, PANK4, JPT2, C18orf54, POLB, HEYL, ACD, CGREF1, ADAMTSL5, MUC3A, FAM117A, GLIPR1, ARHGAP19, TOX, VEGFB, COMMD9, SLC4A8, CDK2AP1, CDK6, DOLPP1, REEP1, MMP19, FNDC1, GPR160, TRNAU1AP, WEE1, PTGES, PKMYT1, MARCHF9, GLMP, ZDHHC9, OAS3, ASF1B, POC1A, PJA1, TLN1, MYORG, MASP1, KRT4, TLCD3A, POLH, PLD5, PARD6A, HAUS8, CCDC184, SLC4A4, LOXL4, FANK1, ODF2, TMEM106A, CCDC80, POLA2, FANCA, UBE2S, RTN2, ANXA5, WFDC3, DDIAS, MRPL11, DNMT3B, RFLNB, INSIG1, MMP24, ENKD1, P3H4, CLSPN, EBP, SHANK3, PDLIM2, NDST1, ZNF559, NEIL3, MYH11, RASAL2, CCL11, TMEM39B, SUOX, UNC119, ZMYND10, BDH1, TMEM74B, OLFML2A, RBKS, SIPA1L3, TUFT1, MPND, COQ2, DBNDD1, TICRR, GCDH, GAB2, GRIK4, STXBP6, EPN1, FSD1, IQCJ-SCHIP1, PIANP, HDAC3, OOEP, POP7, CIT, SLC38A5, SIRPA, CTSC, LRAT, ESPL1, EHD4, CETN2, BOK, CCNB2, TSEN34, RAD54L, PRELP, S1PR3, CABYR, CRYBG2, FBLN7, SCAMP2, PIF1, NAT1, LAYN, USP44, MCM6, MYL1, MYADM, TUBB4B, IL6, A4GNT, TSPAN18, KIF22, ABCA3, REEP4, PBLD, SCYL1, SLC7A5, CD55, COL4A3, TM4SF1, STMN1, TSPAN12, ADAMTS6, YWHAH, SLC17A5, REEP2, IFT56, CADM4, PFN1, ADAMTS12, DLGAP4, SGSM2, RRM2, PADI2, ADM, CEP72, RNASEH2A, MEA1, DPYSL4, POLR2A, BORA, CCDC167, PDCD1LG2, FHDC1, LMNB1, LHFPL6, CYRIA, POMGNT2, TSPAN32, OPN3, ARK2C, CAVIN2, ATP8B3, SEMA4G, PGAP4, XPO6, SLC6A17, PROCA1, PRKACA, HHAT, NGF, IDI1, GSTM1, STX11, HMGB2, LDLR, C4orf46, ZBTB9, ENO1, SMC2, EFNB1, DHTKD1, SMC4, SIDT2, C4BPB, CD180, FAAP24, LRRC32, NFYB, MTBP, PLEK2, CCR3, SPARC, MEAK7, TCTA, CDCA3, ARHGDIB, BTBD6, SKA3, MTFR2, LINGO2, ETS1, MEN1, GLRX, EPHB1, OTX1, S1PR2, PRPS1, SERPINB2, CEP15, SLC1A1, SFRP4, ZNF681, RNF181, ARHGAP29, TTC9, SERPING1, TCF19, MYBL1, SPEF2, ANKRD18A, MGLL, DISP2, CDH4, MVD, DSP, TLE4, CCNA1, PHF7, SPAG5, TP53I11, TBXA2R, LIN52, RAD18, FAM111A, NFASC, IQCK, PTPRD, PEX10, OR2W3, ARL6IP1, ASL, EFNA4, NUP37, DCDC2, TNNT1, C2orf92, MKS1, INTS5, IL1RN, LATS2, NFATC2IP, NMU, BNC1, C11orf68, GMPPA, METRNL, ODC1, VDR, SAMD4A, PRSS53, SKA1, PTPRN, WASHC3, NPAS1, LOX, IL17RD, VCF2, P4HA2, CTAGE1, VWA1, PTPRQ, RDH10, GPR19, VASP, NRGN, ADRA2A, RFC3, MOB3B, SEC61G, INCENP, TRAIP, GALNT16, MCM5, GTSE1, CENPU, CENPF, CRISPLD2, PCNA, ARLN, SFXN3, OSR1, TMEM143, SPATA7, IL27RA, CEP55, AURKA, SMYD2, DCLRE1B, GPR153, PLAUR, BASP1, GNGT2, DDX41, TYMS, HTR1D, CCDC85C, TSTD1, CEP128, WDR76, LOC112694756, POLD2, MB21D2, NACAD, ASPM, NLGN4X, CDCP1, CYB5R2, RIBC2, PGM2L1, THAP8, CCN1, ZNF85, KIFC1, UAP1, PLAC8, PHF19, FLII, CEP295NL, KIF20B, KDR, CDK16, NYAP2, KRT8, IL32, MSMO1, MCM2, POLD3, HAS3, MARCHF3, NR2F2, ZMYM3, SIM1, SEPTIN6, NDEL1, NDRG1, SMIM1, EFNB3, MRPS24, NUP188, HMMR, FADS2, TTLL5, TRIM58, TTK, MASTL, DNM3, IL7R, ZNF385B, FAM241B, MARCHF4, MRPL17, CA9, QSOX1, ATP6V0A4, RACGAP1, ANXA6, CCSAP, UHRF1, DEPDC1B, KIRREL3, TMEM108, CBX1, FBLN1, DIAPH3, NAIF1, TYK2, GPSM2, CDKN1B, RNF26, FOXD1, TPX2, BOLA1, ZNF730, ARHGAP23, CCDC200, ZNF714, CDC25C, RASGRP1, H2AX, TUBB, FN3KRP, TACC3, TSPAN9, TMEM25, CAPZB, TNFAIP1, CPT2, MAP3K6, EID3, RHOA, DDAH1, TMEM134, POLQ, FN3K, SEMA5A, GNAO1, KCNIP1, A1CF, NCAPH2, ZNF66, TAF6, MLEC, NXPH2, LDHA, SEC23A, VRK3, BRI3BP, MFF, GPR156, APAF1, SMURF2, HS3ST5, SMS, ACTN1, XRCC2, TRHDE, PTMS, CYTH3, RUSC1, MCM4, TMEM71, CD83, FREM2, NTAN1, MRPS14, DAP, KRTAP2-4, PRSS12, PPP1R13L, POLE3, ARHGEF33, TXNDC11, BEND5, DUSP14, KDELR3, CENPX, FOLR1, LZTS3, FGGY, DPYSL2, KCNH1, CLBA1, CDCA7, CCHCR1, SLC43A2, CCDC124, RND1, SMO, CDC25B, DHFR, SAMD15, MAGED2, CCDC24, ZDHHC8, VRK1, MARCKSL1, GPI, APOBEC3B, KNSTRN, SMAP2, PIK3AP1, NABP2, TMEM45A, TCAF2, ACAT2, GNAI2, SGO1, TLL1, MTCL1, GLYCTK, RAD51, CDK18, NUDT17, TDP1, NUTF2, SNRNP25, CLIP3, ISG15, WWC1, SGO2, MFAP5, ANTXR2, ARSJ, SORBS3, AK5, PAQR7, CCNF, SOAT2, FARP1, MAPT, EZR, MAP1LC3C, RELA, FBXO5, CD274, HDHD5, RNF227, MYL12B, TUBB2A, NCEH1, NIBAN2, CACTIN, EDN1, SMIM10, TUBB6, FBL, STMND1, WWTR1, TM4SF4, KCNS1, ARL3, NRM, E2F1, PEX11A, ARHGAP33, NFKB2, DHRS1, SGIP1, BRCA2, ARHGEF39, LIAT1, OLR1, ARMH4, PSG2, NAGK, CNN2, MTCH2, FDPS, SLC16A13, TMC3, DPCD, LRRC4B, FCMR, CKS2, ZNF738, PTGER4, VPS37D, ASTN1, PSMC3IP, TRIP6, DNMT1, TIMP3, GPRIN1, PIH1D1, QPCTL, POLR2H, CCDC190, JAM2, FDFT1, BCKDK, SHF, LGALS1, FAM110B, RIMS1, TGFB1, HELLS, PEAR1, MRPS11, SLC44A2, TAGLN, TLE2, SLCO4C1, FOSB, CAMK4, CNN1, AP1M1, RTL8C, TRPT1, ZFYVE19, SLC2A1, ANLN, HMGCR, NFE2, F8A3, CGN, HMGCL, CCDC34, GLS, NBPF3, FAHD2B, CASP2, GYS1, TRIM21, TROAP, PLCB3, ESCO2, CCNA2, CCDC87, F3, SBK1, JUP, CCNB1, PIMREG, PTGFRN, PHOSPHO1, HJURP, LGI3, SCN9A, TMEM223, TMEM200B, COPS7A, SH3BGRL3, MT1F, FAAP20, FBN1, TMEM131L, CAVIN1, CLSTN1, ANAPC15, RCAN3, HRCT1, NCAPG, FANCB, GREM2, CARHSP1, MED18, EEFSEC, PIGS, CPNE1, FAM171A2, ANO7, C2CD3, SYN2, TPM2, PGK1, SCML2, KNL1, SERPINB7, KIF18B, SSR3, ZNF804A, FKBP1C, ZNF90, ALDOC, CKAP2L, AXIN2, MED19, LNP1, DMTN, CDKN2C, CPA5, CLIC1, SLC36A1, GNG4, RAB20, FRMPD3, NRXN3, FANCD2, ATAT1, OSBP2, FAM167A, FN1, PALMD, SLITRK5, ERRFI1, FAM162A, NAV3, TFPI2, SLC75A1, SLC6A20, CREB5, POLL, IFI6, MAD2L1, HDDC3, KIF14, SDC4, NOG, KL, ROR1, C1orf198, NMT2, RFC2, RPL39L, PDZD7, PLK4, STT3A, PRR16, ANG, AFAP1, PTH1R, ING1, CXCR4, YIF1B, SHANK2, SUSD2, OST4, RHOC, TMEM107, FRRS1L, B4GALT2, KCNH5, AUNIP, MAP3K1, BRCA1, CACNB3, WRAP53, DAPK1, MTMR4, ITGBL1, PCYT1B, KCTD12, B3GNT4, BMP6, VGLL3, TNRC18, ABHD17A, STK32B, CNTROB, MAP3K9, RAB11FIP1, COL4A4, OTUD1, KDM4D, UBE2E1, MVK, ATAD2, CMTM3, STIL, PCDHGB2, NAGS, UNC13D, KIF3C, HMCES, CDA, BRME1, COBLL1, KLC3, PTMA, HBEGF, CERCAM, SHISA9, TRAM2, C10orf67, CDK1, ARHGAP11A, ERCC1, MZT1, XPNPEP1, STARD8, MT2A, DGKA, RRM1, CDC45, KIF4A, SLC35C1, CEP152, DAZAP2, KIF23, FEN1, BAIAP2L2, CAV1, PGM5, SLC29A2, OXTR, NUDT1, EPOP, EGLN1, WNT5B, PDE6D, RTKN2, TCTN2, CDKN2A, KIF11, LSM2, SCD, KIF2C, SERF2, RUMY3, PASK, ARHGEF19, FTSJ1, TEDC1, ZNF850, LRCH4, CDKN2D, MEIS2, CENPH, PRR11, ZNF185, MYL12A, E2F8, EPPK1, KIAA1549L, APOBEC3C, ALDH6A1, B4GALT4, THTPA, PRADC1, ANGPTL4, ZC4H2, NR2F1, NSDHL, MFAP1, RPA3, ERBB4, MYH10, MAST1, NHERF2, ST6GAL2, CDC7, ATP10D, RASSF1, APBB1, SALL2, CD9, ZFPL1, ODAD4, LOXL1, SLC35E1, CDCA8, CENPE, CRABP2, HYAL3, POLD1, CALR, SFN, CD24, F8, ZNF488, B4GALT7, RUMY4, PNMA2, FANCG, FBLN5, ACTA2, TM7SF2, DOP1B, IGFBP5, RFC4, AKAP12, ZNF880, ENTPD7, ZYX, ISM2, TPM3, NECAP2, CHST2, MELK, GMDS, HAUS5, CAPG, ZNF620, SYTL4, GXYLT2, MCAM, KCTD19, PCDH18, LIG1, ECM1, TMEM158, C8orf82, CCND1, CASP3, PGAM1, RALY, SAMD5, MMP2, DRAP1, PIEZO2, SNTA1, APEX2, HROB, SMARCAL1, PRDX6, TNFSF9, NXF3, GMNN, SDC2, ZNF414, IER3, FRMD4A, ALPP, MPP4, TP53I13, C1orf53, ANKRD2, NTM, EHD1, EMP3, RUMY2, MAPK8IP1, DNAJC30, RCCD1, ACKR3, P4HB, CYB5R3, SEMA3E, EHD2, EEF1AKMT3, MYL6, BUB1B, GINS1, IFT46, FGF7, PKN3, PDIA3, RBM38, GLCE, ABHD14B, BUB1, PSRC1, MCM7, SLC30A3, ATP10A, TMSB10, PEA15, KHDRBS3, PINK1, ENC1, KLF15, SIX3, DBF4B, BAIAP2L1, GSG1, NUF2, PPDPF, CEMIP, TUBA1A, EGFL7, CREB3L2, COTL1, PLP2, LMLN, NECTIN2, CFL1, SGCD, SLAMF7, POLR2J, SLC2A3, PAIP2B, RBM42, PLCB4, TMEM139, THSD4, RFXANK, XRCC1, TMEM216, CALM3, DIP2A, KLF2, MNMIP1, LOXL2, DENND2C, GINS4, CADM2, KCNH7, DHCR24, DYSF, ACTL8, SFXN2, BLM, DSCC1, DDB2, PLAGL1, CYB5B, ARTN, CREG2, LYPD6, ZDHHC12, KDELR1, HYAL1, EGR1, CARD11, TUBG1, KIF17, CDC25A, SAMD10, SWI5, FANCI, ASIC2, CLDN11, ETHE1, LSS, L1CAM, S100A16, SMTN, CASP9, C9orf40, LMO7, PTPRF, GALNT12, AZIN2, RHPN2, ANKRD1, MISP3, PDZK1IP1, LIMS2, SMAGP, GADD45B, TRAPPC1, MOK, NF2, CLSTN2, OBSL1, GPR37, SLAMF9, THOP1, MEST, C11orf24, PAMR1, ARMCX2, SIX1, MBOAT2, PARP2, ADAMTSL4, BMPER, ANKRD34A, LRRC36, PTBP1, SAPCD2, STARD13, ENO2, PPIA, NEGR1, INPP5D, SUV39H1, ZNF695, TMEM187, CCN2, ANGPTL6, BET1L, GRB7, SLX4, C5orf46, ERO1A, CCP110, PSG5, FRMPD4, CTSV, DENND2A, MT1E, PRMT5, RUMY1, LRRC45, EIF4A3, ATRIP, RIMKLA, MALSU1, ARHGDIA, DCAF15, TMEM237, RBBP6, ZNF519, CDCA2, TGFBR3L, CABIN1, C12orf60, LMNB2, RPA2, CCDC15, CDH8, DIPK2A, SERTAD4, THAP10, TIMP2, SH2D4A, TCEAL3, DEPDC1, ATP7B, NEMP1, C19orf53, ATP8B1, ADAMTS1, RPS26, RPS6KL1, DTL, TUBG2, FAM114A1, FGF9, AREG, PTPN18, FNDC10, ADRB2, PACSIN3, TMPO, TNIP1, CRIP2, CARD10, RAB3B, NLRP10, CRHBP, CCDC22, IMPDH1, FBXW9, KPTN, VSIR, HIRIP3, BSCL2, MACF1, SAC3D1, SPTBN4, RIPOR2, BARD1, RAB6B, SLC25A42, JPT1, NANS, RBL1, AVPI1, GREB1L, NRG3, CTF1, MATN3, PPME1, GAPDH, DAAM1, GPR3, BIRC5, SLC37A4, TUBA4A, BRK1, CORO1C, CPA4, AXL, TMOD3, KRT34, MEX3B, DLGAP5, RAB1B, LHX2, RHOB, UBE2C, ST8SIA5, CHST14, CLEC11A, CASKIN1, RTL3, TPGS2, TARS2, TMSB15B, PMP22, SHPK, VAX2, KPNA2, ACBD7, MXRA7, DHRS11, HMGN2, COX7A1, LIMA1, KCNU1, NDNF, CENPT, COLGALT1, BICC1, METTL1, YIF1A, PPFIA4
